Paper: PMC11907457
Source: Rummagene, which extracts columns of genes from supplementary tables. Genes are given as human symbols even where the study used another organism, and not in the table's order.

Column: mmc4.xlsx-Sheet1-Signature
Genes (68): ADM ANGPTL4 APCS ATF3 BANK1 BTG1 CCL2 CCL20 CCL7 CD22 CD37 CD48 CD52 CD69 CEACAM7 CLDN10 CLDN2 CLU COXFA4L3 CRISP3 CRP CSTB CTSL DNAJB1 DUOXA2 ENO2 FCMR FGF19 FOLR1 FTH1 GADD45B HILPDA HLA-DPB1 HLA-DQA1 HLA-DRA HLA-DRB1 IER2 IL1RN JUN KRT17 LCN2 LCP1 LDHA LTB MARCO MMP1 MS4A1 MT-CO1 MT-CO3 MT2A NUPR1 PI3 PIGR PLAT PLIN2 PPP1R15A PTPRC RETN S100A2 SAA1 SCGB3A1 SERPINA1 SERPING1 SLAMF9 SLC2A1 SPP1 TCN1 TIMP1
